Paper: PMC3905228
Gene lists read by software from the paper's tables and supplementary files (Rummagene). Names were converted to human gene symbols, whatever the organism studied; row order is not kept.

Column: tp2013118a.nxml--Unnamed_0
Caption: gene expression, we correlated GRα and GRβ expression separately to the other tested genes (**Table 1**)  Correlation analysis of the GRα and GRβ expression level compared to expression levels fingerprint genes in monocytes of MDD patients (n=47)GRαGRβCCL20IL1βEREGPDE4BCXCL2IL8TNFAIP3BTG3PTX3ADMCDC42ATF3MAFFBCL2A1IL6MAPK6IL1AMXD1PTGS2SERPINB2IFIT3NMES1CXCL3IRAK2EGR3DUSP2TNFPu.1DAP12DHRS3RGC32CCL2ILR1TREM1EMP1THBDNAB2CCL7STX1AAREGPTPN7FABP5CD9HSPIFI27
Genes (41): CXCL3, CCL20, TREM1, TNFAIP3, IL6, BTG3, CDC42, PTGS2, DHRS3, PDE4B, PTPN7, IL1A, CCL2, MAPK6, TNF, EGR3, SERPINB2, MXD1, NAB2, CXCL2, FABP5, RGCC, MAFF, CCL7, IFIT3, THBD, DUSP2, EMP1, PTX3, ADM, IFI27, CD9, CXCL8, BCL2A1, COXFA4L3, IRAK2, TYROBP, EREG, ATF3, STX1A, AREG
